Paper: PMC9693542
Gene lists read by software from the paper's tables and supplementary files (Rummagene). Names were converted to human gene symbols, whatever the organism studied; row order is not kept.

Column: ijms-23-13979.nxml--Na
Caption: Dravet’s syndrome, involving mutation in the SCN1A gene that affects voltage-gated Na+ channels [86] (**Table 2**)  Summary of selected genetic causes of CNS channelopathiesCACNA1HCHNRA4CHRNB2CACNAA1ACACNA1SCACNA1A
Genes (5): SCN1A, SCN4A, KCNMA1, SCN9A, KCNQ3

Column: ijms-23-13979.nxml--K
Genes (6): KCNQ2, KCNA1, KCNJ2, KCNC3, GABRB3, GABRG2
